Paper: PMC12363805
Source: Rummagene, which extracts columns of genes from supplementary tables. Genes are given as human symbols even where the study used another organism, and not in the table's order.

Column: media-1.pdf-12-Trait
Genes (6): RB1, RHAG, RELN, TMEM37, PRTN3, RRAD
